Gene lists read by software from the paper's tables and supplementary files (Rummagene). Names were converted to human gene symbols, whatever the organism studied; row order is not kept.

Genes (12): GCLC GCLM GGT1 GPX1 GPX4 GSR GSS GSTM1 GSTM3 GSTP1 GSTT1 SELENOP
Column: v1.xml-Table_3-Gene

Paper: PMC3324924
